Paper: PMC8084347
Source: Rummagene, which extracts columns of genes from supplementary tables. Genes are given as human symbols even where the study used another organism, and not in the table's order.

Column: pcbi.1008942.s014.xlsx-Supp_Table_6-Unnamed_2
Caption: **S6**  Individual Gene Dependency and Drug Response—Metabolic Pathway Expression associations for Adherent RPMI cell lines.(XLSX)  Click here for additional data file
Genes (857): SLCO1A2, TUBE1, ATP6V1A, CFTR, GRIA2, FGF1, PSMA4, HCRTR2, CNR1, SLC7A4, MMP14, GCLM, KCNQ4, ADCY2, PRKCZ, TUBB3, GABRR2, GABRA1, DDR2, SLC9A1, SLC7A11, NFKB2, RPL15, NQO1, GCK, CYTH2, PIK3CA, RPL23A, BRAF, CACNB4, TNK2, GJA10, PPM1D, MMP16, TXNRD1, PLK3, HTR1A, KCNK18, PPARA, RNASE1, PKD2L1, ALK, NFKBIA, EIF4E, SLC5A1, MGAM, CCR2, PPIF, SORD, PASK, AQP1, BIRC5, PROZ, PIK3CB, TRHR, FLT4, PANX1, UTS2R, KCNJ10, ACVR1, PPIA, CHRM4, MYLK, GNRHR, PSMA1, SLK, CHRNB4, FRK, OPRK1, CYP11A1, PTGER3, FPGS, MGLL, TYMP, DGAT2, CCL7, MAP1A, LCK, FAAH, CAMK1D, LIMK1, CYP17A1, CHRNA6, CSNK1A1, SCN9A, AVPR1A, KCNA5, CTPS1, ABCC8, HPGDS, TYMS, SLC19A3, TP53, GGCX, RPL37, TUBA3D, CDA, HMGCR, ANG, UGT1A1, VDAC2, PSMA6, POLE, TUBA1C, PROS1, PNP, ESRRA, PDK1, CASR, MIF, BIRC3, HTR1F, DLG4, TUBB8, GUCY1A2, MMP26, CATSPER2, M6PR, MMP7, VCP, SLC6A2, HCK, PSMB3, SQLE, TBXA2R, GRIN2D, CDC42BPA, SLC6A5, TRPC1, SLC7A1, KCNK6, CDK1, KCNH7, SLC12A3, CPT1A, SCN3A, GPER1, EPHA1, TAAR1, GJA4, CACNA1D, CAMK2G, CATSPER4, GJA8, WEE1, GATM, SDHD, ATP4A, ADRA2C, ITGA2B, MMP25, GJD2, GABRA2, HTR1B, PSMA5, SLC5A11, GSK3A, ADORA2A, TACR1, CACNA1C, ICAM1, CNR2, SCN8A, CHEK2, ABL1, SLCO1B3, PTK2, PDGFRA, RFK, CANT1, PIK3CD, STK4, SCN1A, STK17A, DHODH, CDH5, TUBB2A, GABRB3, CA9, HTR1E, CTSB, KCTD16, RGS4, ACVR1C, PSMA2, SCNN1D, KCNMA1, TRPV1, NR1H2, STK24, CETP, HTR4, FPR1, KCNH1, YES1, PDE4D, TUBB2B, SMOX, KCNA1, POU2F2, NAMPT, SGK2, MDM2, RELA, MMP27, RRM2, CHRNA5, KDR, NOS2, NOS3, CALM1, P2RY11, F2RL1, ATM, PAH, PSMD1, IMPDH2, RPS2, HRH4, MMP20, CATSPER1, TOP2A, CACNB1, KCNK2, SGK1, NFKB1, CYP2C8, P2RX7, FASN, SH2B3, PRKCG, PGD, CSNK1D, LDLR, CKB, EPHA7, CACNA1I, ATR, RPL8, PRKAG1, CHRNB2, HTR3A, RRM1, MMP19, SV2A, DMPK, ATP1A1, KCNQ2, SLC47A2, BIRC7, TUBG1, CA7, ADRA2B, RPS6KB1, AXL, GRM5, BACE1, TGFB1, SELL, JAK3, PREP, GPR55, PRKCQ, GJC2, ESR1, BCL2L2, PTK2B, SLC6A3, CCKAR, HRH1, GRM1, TYR, TACR2, OAZ3, ATP2C1, NEIL1, TTK, ANPEP, AGTR1, SLC18A1, MELK, RPL26L1, MAP2, MAP3K2, ENPP1, KCNN2, RARB, GRIN1, CYP11B1, IL6, SLC6A9, CYP3A4, TRPM8, CLCN2, GJB7, NUDT1, GJA3, IGF1R, CA1, CA3, GRIA1, EDNRA, CYP21A2, GRIN3B, BCR, CHRNA3, GJB3, MPL, GJA1, PTPN11, GJA5, HTR2A, PRKAB1, CHRNA4, PDE5A, GNAS, MST1R, GJB2, PSMA8, HCRTR1, KCNN3, CHRNA9, CACNA1B, GABRA6, HTR3B, GABRG1, CCL8, HSPA1A, GRIN2C, TRPM5, ACACA, TNNC1, PRKCD, DRD5, MMP13, MMP2, FNTA, PDE3A, GRM4, LPAR1, GSK3B, GABBR2, CASP3, SPHK1, CYCS, VCAM1, PRKAG2, SLC5A2, RPS6KA1, RET, FNTB, CTSG, GLRB, SRMS, SLC5A8, CACNA1H, CHRM2, TGFBR1, MCL1, RXRB, PRKCI, PKIA, GRM3, OPRL1, MAP3K1, PKD2, MMP17, GSS, MAPT, DRD1, CDC25C, HSPA5, GRIN3A, PLAUR, CACNA1S, GABRR1, ASIC3, HSP90AA1, SLC2A2, SYK, NR1H3, CKM, SELP, RAF1, CYP2A6, ADA, RGS8, DPYD, FLT3, TUBA8, ABCB1, GJA9, RPS6KA2, TUBA4A, SLC15A2, PSMB5, SERPINB3, EIF4G1, CES1, CA14, METAP2, HSD17B1, CTSK, ADRA2A, HTR5A, RRM2B, PDE4B, DKK1, OAZ2, ADCY5, HRH3, SCN10A, BGLAP, CACNB3, GABRA4, TEK, AHR, IFNG, SLC12A1, FGFR1, AKR1C1, PRKG1, TBXAS1, ESRRB, XPO1, RIPK2, MLNR, PLK4, PIK3R1, GSR, CACNA2D3, TUBB6, REN, MME, HCAR3, AGER, ROCK2, SLC6A4, PIK3CG, MAP2K2, PDPK1, DBH, SLC25A2, KCNJ11, PLA2G4A, USP14, PTK6, PTPN6, ACAT1, IL12A, GRIA4, STK10, PYGL, VKORC1L1, GABRD, CRBN, SLC15A1, MARK3, GABRG3, KCNK1, KCNA7, TUBB1, CDC25A, KCNK10, KCTD12, EPHB6, HSD17B4, SLC47A1, MMP28, LAP3, SCN2A, KCNJ12, CYP19A1, NPEPPS, BLK, KRAS, SLC12A5, GABRB2, ADORA2B, CHRM5, TSPO, KRT7, OXCT1, CYP3A5, CYP1B1, CSF1R, AKT3, CACNG1, CDC25B, CXCR2, USP1, NR3C2, CACNA1G, PSMB7, PLK2, PSMB10, CYP2E1, CA2, PDE10A, INSR, PSMB11, CDK5, CCNB1, BLVRB, EPHA2, MMP3, GBF1, POLE2, CCKBR, NGF, DHFR, CYP3A7, PPAT, MAP2K1, TGFBR2, GRM2, CHRNA10, CYP2D6, FKBP1A, ALB, KCNK9, CDKN1A, EDNRB, RPL19, GPR18, HTR1D, ADAM28, HRH2, ACHE, EPHB4, CYP3A43, BCHE, GLRA3, SCN11A, BMP1, SLC25A15, PROC, KCNK4, ADRB1, CXCR1, PANX2, MMP10, CALCA, NDUFC2, ACACB, BAX, PKN2, TUBA1A, BCL2L1, PRKAB2, PLA2G1B, HIPK3, HSPB1, AMD1, CHRNB3, PTPN1, CCNA2, NDC80, FGFR4, CTSD, PSMA3, KCNN1, NR3C1, PFKFB3, F2, JUN, GABRA5, CCR1, UBA3, AOC3, CATSPER3, SLC7A2, RPL13A, PTGDR2, TACR3, CMA1, SLC12A4, COL1A1, ACY1, KCNQ5, TRPV4, EEF2, GJB4, PSMD2, USP2, CA4, TUBB, DDC, PDE3B, CHAT, MMP8, NNMT, RPL11, ITGB3, PSMB6, PIM3, OPRM1, EPHB2, KIT, CACNA1A, FYN, PSMB1, CYP2C18, SERPINA6, SCD, PTGIS, EPHA8, NRAS, SCNN1A, EPHA5, QPRT, GJD4, GPRC6A, CKMT2, ESR2, CA12, TNFSF10, HTR6, MAP2K5, GPR35, EGFR, SLC12A2, ALOX5, ACE, SLCO1B1, TRPA1, MAPK12, ABCB11, POLD1, PDGFD, ARF1, ADK, ABCG2, NEK11, XDH, CDK6, CMPK1, MAN1B1, CACNA2D1, EPHA10, ADRA1B, SENP2, EPHA6, TNFSF11, TUBA3C, HRAS, VDR, CENPE, IGF2R, GAMT, CACNB2, FGR, IL17A, THRA, EPHA4, SCN4A, GAD2, CDK4, PPP3CA, CSK, KCNQ1, TUBD1, AKR1C3, DHPS, TRPC3, PPP3R2, KCNT2, GABRP, DRD3, GJC1, INSRR, ACAN, ESRRG, MAP2K7, ANO1, IMPDH1, TUBB4B, SCNN1B, RXRG, NEU1, RPL23, BLVRA, NR1I2, PTPMT1, GABBR1, NTRK2, CASP1, SHBG, NT5C2, MMP21, GLRA1, PDGFRB, TXK, DDR1, LPAR3, SRD5A1, SRC, CYP1A1, RPL3, ITK, RXRA, DRD2, PSMB9, GJB5, CYP2C19, ADAMTS5, NPPB, PAK4, VKORC1, AOX1, MMP9, KCNH6, DPP4, CHRNA7, AKT1, CYP2B6, ADRA1D, AKT2, SLC19A2, TRPM4, LYN, ADRA1A, PSMB2, TUBB4A, KIF11, PRKCE, PDE4A, MMP15, CHRM1, PSMA7, SMO, ADRB3, SIGMAR1, MET, IL10, STAT3, F10, HIF1A, NEU2, ERBB4, SLC6A1, ARG2, TRPV2, ITGB2, MMP11, JAK1, NTRK1, ADORA1, UCKL1, CA6, GRIN2A, FGFR2, CXCL8, IKBKB, TYK2, HCAR2, RARG, TRPC4, MMP24, MTTP, PSMB8, PANX3, MAN2A1, SLC10A1, DRD4, GPBAR1, SELE, KCNA10, PTGFR, ODC1, CHRNA2, KCNH5, PLA2G7, TPK1, CYP2C9, F7, NAE1, HSP90AB1, HTR2B, ABL2, FOXM1, OPRD1, HCAR1, APP, ROCK1, RSL24D1, HTR7, ADRB2, NR1I3, TNF, RPL10L, KCNK3, CYP27B1, SCN5A, CACNA2D2, BCL2, COMT, GABRB1, ARG1, TUBA3E, CYP11B2, NOS1, EPHA3, MAP3K9, RAD51, CHIT1, PRKAG3, OAZ1, MAPK1, NR5A1, CYP1A2, FGFR3, SCN7A, MPO, GJD3, DCK, MTOR, POLB, SCNN1G, GJB6, KCTD8, KCNJ4, TUBA1B, MAP4, SLC29A4, CSF1, SLC5A3, SLC18A2, MMP1, LPL, POLA2, AHCY, TLR4, GABRG2, DCN, CAMLG, PRKACA, KCNN4, EPHB1, AURKA, NQO2, AKR1A1, LSM6, GJC3, ERBB3, CCL2, KCNH2, GRIN2B, MERTK, ERBB2, AVPR1B, CHRM3, TRPM2, GALE, PYGM, EPHB3, PSMB4

Column: pcbi.1008942.s015.xlsx-Supp_Table_6-Unnamed_2
Caption: S6 and **S7**  Individual Gene Dependency and Drug Response—Metabolic Pathway Expression associations for Adherent DMEM cell lines.(XLSX)  Click here for additional data file
Genes (853): RGS4, CCR1, MMP19, MMP28, REN, RPS6KA2, GABBR2, RARG, CETP, CHEK2, ATM, PRKCI, EPHA7, PSMB11, PPIA, GLRB, SCN3A, NNMT, TYMS, GJA9, CDKN1A, RAF1, CHRNA9, POLD1, ADRA1A, CASP3, PKIA, PYGL, DGAT2, GAMT, SLC5A1, PTGDR2, AMD1, SLC25A15, SLC6A5, KIF11, TRHR, GJA10, PSMA3, PRKAB2, CACNA1B, HTR3B, FAAH, CACNB2, MGAM, SV2A, RNASE1, GLRA1, NEK11, HSP90AB1, HCK, PPM1D, SLCO1B3, GPR35, PIM3, MMP16, LPAR3, PREP, CHRNA7, SH2B3, CA3, MMP1, MDM2, PSMA2, PSMD1, PRKCD, CKM, TNFSF10, F2, CATSPER4, PDPK1, NDUFC2, LIMK1, MIF, ACVR1C, CTSB, KCTD16, OPRD1, PKD2, TPK1, NEU2, TUBA1B, PDE4B, AKR1C3, KCTD8, SCD, HCAR1, SRMS, GPRC6A, PTGER3, ACACA, MMP9, CHRM5, P2RY11, VDR, PSMB1, CHRNA4, EPHB1, DLG4, CYP27B1, KCTD12, CATSPER3, TUBB4B, KCNN1, SCN9A, HRH4, NR3C1, SLC6A4, EPHB2, GABRD, MMP10, MELK, PLAUR, EPHA2, SLC12A5, CCL8, GABRB3, KCNQ2, MAP2K5, AKT3, GABRR1, RIPK2, HSPA5, KCNJ10, NR3C2, GJA5, KCNK10, SMO, MAP3K2, GABRB2, XDH, AHCY, TACR1, SLC15A1, AURKA, RAD51, FGR, HSD17B4, USP1, RFK, CYP11B1, TACR3, GJB7, SLC15A2, GJA4, PTPN11, LPAR1, CTSK, CDC25A, TUBB4A, RRM2, FASN, CHRM1, VKORC1L1, CACNA2D2, KRAS, YES1, ACHE, VDAC2, CDK5, PRKG1, POLE2, HTR3A, KCNK3, RPL37, RPL11, BGLAP, GJB2, CTSG, NTRK2, GGCX, CYP19A1, ATP1A1, OPRL1, ENPP1, HIF1A, MMP2, SLC12A1, MAP3K9, IMPDH1, TRPM4, GABRG2, PIK3CB, ESRRG, RELA, PTK2, CHRM4, PROC, POLE, CKB, EPHA6, CYP17A1, CYP2A6, SIGMAR1, ROCK1, DHODH, MAP4, CAMK2G, GABRP, POLB, SERPINA6, CA7, PSMB7, EIF4G1, PAK4, SYK, DPP4, RXRA, ACY1, CTPS1, GSK3B, CSNK1A1, SLC5A11, IL12A, ALB, UCKL1, ADRA2A, MAP2, FGFR4, KCNA1, RPL23, MAN2A1, KCNJ12, EPHB4, OPRK1, EDNRB, TUBB3, GRIN3A, NRAS, LYN, TP53, NOS3, CHRNA3, ERBB2, TAAR1, CDK4, NT5C2, MAP2K2, OXCT1, ARF1, GRIN2C, GJB5, ANG, SLC5A3, RARB, TRPM2, RRM2B, GJD3, PRKAB1, CYP3A5, PIK3R1, TYK2, CA2, PANX2, ABCC8, ICAM1, DRD2, PLK4, CACNA1G, HTR2A, LDLR, FGFR2, ABCG2, EPHA10, NR1H2, ABCB1, TUBA3E, GABRG1, PSMB5, EPHA5, CHRNA2, TNF, TUBB2B, AQP1, ROCK2, JUN, ADAMTS5, TUBE1, CYCS, SLC9A1, GJB4, UBA3, FYN, POU2F2, CYP1A1, MTOR, ADAM28, CTSD, AKR1C1, DHPS, METAP2, MMP21, GRIA1, ESR1, DHFR, MME, GRM1, ATP6V1A, CHRNB2, SLC47A2, PRKAG1, F10, PANX3, STK17A, GATM, OPRM1, IGF1R, USP14, BCL2, TRPC3, CACNA1C, TUBB8, SCN11A, PLA2G7, RPL13A, SLC19A2, CACNA2D3, SLC18A1, PSMB8, ERBB3, RPL8, CDC42BPA, CHRNB3, TUBA8, TTK, SCN10A, CYP1B1, KCNMA1, CHRNB4, CXCL8, AGER, CAMK1D, GRIN2B, TNNC1, F2RL1, RPS6KA1, CYP11B2, RSL24D1, EDNRA, TUBB6, TRPM5, GJD4, PDGFRB, CYP11A1, SDHD, TYR, CDC25B, ANO1, IL17A, TUBD1, GJA1, TUBG1, GJD2, PSMA6, GJA3, CHIT1, PTK6, CDK6, PDGFD, SCNN1B, MMP20, XPO1, ABL2, CACNB4, MAN1B1, F7, AVPR1A, NUDT1, MAP1A, MGLL, FRK, PDE4A, PLK2, MAP2K1, CACNB3, EPHA1, CDA, BIRC5, SPHK1, SHBG, CA6, NPEPPS, ITK, PLA2G1B, CASP1, GJC2, TRPM8, GABRA6, SCNN1G, AXL, DRD5, INSR, MMP24, MARK3, PAH, COL1A1, MTTP, AKT2, TGFBR2, TUBB1, PTK2B, TXK, BCHE, CDK1, FPGS, ARG1, SELE, NDC80, PRKACA, CAMLG, RGS8, ATP4A, SLC5A2, KRT7, THRA, RXRB, PSMB10, TUBA1A, MERTK, DDR2, KCNK6, CACNA1A, PKN2, HSPA1A, SCN2A, SLCO1B1, SCN7A, OAZ2, NFKB1, PDGFRA, ADRA2C, BLVRB, GABRA1, PSMB3, AVPR1B, KCNQ1, MYLK, FGFR3, SCN8A, CFTR, CHRNA10, CATSPER2, IFNG, ERBB4, FLT4, GJB6, SLC7A11, MMP25, SLC6A9, GJC3, OAZ3, CMA1, TRPV1, MMP13, CMPK1, CES1, HRH2, CYP3A4, TBXA2R, INSRR, KCNN2, CALCA, SLC47A1, CALM1, KCNT2, ADORA1, GPR18, EPHA8, PGD, BRAF, PPP3CA, KCNN3, MMP27, MLNR, PROZ, NPPB, CCNB1, DRD1, ADORA2A, HTR4, SLC7A2, CCKAR, PSMB4, PTGIS, KCNK1, MET, PSMA8, KCNA7, GCLM, DDR1, GAD2, HCRTR2, USP2, CKMT2, CHRNA6, PROS1, GABRA2, CACNG1, CHRNA5, CENPE, KDR, TUBA1C, RPL23A, ADA, CYP2D6, PNP, HTR1E, HCRTR1, FNTB, GLRA3, ADRB1, HRH3, TNFSF11, BCL2L2, SERPINB3, HCAR2, CSNK1D, GCK, ARG2, RPL10L, NR1I2, MMP3, PDE3A, TGFBR1, STK4, PRKAG2, NQO1, SORD, TGFB1, ADCY2, CCL2, CA4, UGT1A1, HTR7, NFKBIA, GSS, NFKB2, CYP2C8, RPL15, CDH5, ATR, SCNN1A, FKBP1A, NOS2, HCAR3, GRM2, ALK, LSM6, BCR, PSMB6, HIPK3, KCNK4, CACNA1D, SLC12A2, NGF, PPARA, APP, HTR6, EPHA3, GRIA2, GRM3, CCR2, KCNJ11, CYP2C18, PSMD2, TYMP, AGTR1, HTR2B, TRPA1, ESR2, CACNA1S, EPHB6, AHR, GABRA5, MST1R, IL6, CDC25C, SQLE, SLC6A1, CANT1, MMP17, KCNA5, UTS2R, CASR, SCN1A, ESRRB, VCAM1, AKT1, NR1H3, GRIN2D, SLC5A8, SCNN1D, CACNA1I, TRPC1, CATSPER1, CACNA2D1, ADRA1D, JAK1, IGF2R, CYP2E1, PASK, EIF4E, CPT1A, DKK1, MAPK12, NAMPT, PRKCQ, CYP2C9, GRM4, PIK3CD, FGFR1, ITGA2B, HPGDS, HSD17B1, CNR1, OAZ1, PSMA1, GABRB1, DPYD, SMOX, FLT3, DDC, SLC18A2, MMP14, TSPO, SLC29A4, MAPK1, ANPEP, GABBR1, DCN, NR5A1, SLC25A2, SGK2, MAPT, SLC7A1, ACAN, RPS2, CYP3A43, ABCB11, VCP, CSK, BLK, ADORA2B, SCN5A, ADRB2, PRKAG3, AOX1, KCNH1, AKR1A1, MMP15, KCNQ4, IMPDH2, EEF2, PDK1, PRKCE, CSF1R, BMP1, GRIN3B, BIRC3, KCNN4, GRIA4, PFKFB3, KCNK2, HMGCR, KCNK9, PDE3B, MAP2K7, EPHA4, GSR, SLC10A1, PYGM, PLK3, ALOX5, GBF1, GPBAR1, CYP3A7, BACE1, PPAT, SLC6A3, CYTH2, STK24, GJC1, SLC12A4, TBXAS1, NEU1, KCNH7, NOS1, ACAT1, SRC, TACR2, TUBB2A, PSMA7, CACNA1H, PTPN6, NAE1, SGK1, KCNQ5, CXCR1, GUCY1A2, CA12, ACACB, ACVR1, ATP2C1, KCNH2, MAP3K1, IL10, FGF1, CYP1A2, GABRA4, LAP3, HRAS, HRH1, CRBN, TRPV4, RPL3, TUBA3D, CA14, CA9, HTR1F, M6PR, DCK, GSK3A, TEK, HSP90AA1, SELL, STAT3, RET, FPR1, KIT, GABRG3, KCNJ4, PTPMT1, MCL1, MMP8, RPL26L1, CA1, GPER1, CYP2B6, CHRM2, TXNRD1, HTR1A, SLCO1A2, BCL2L1, PPP3R2, LCK, ADCY5, SLC6A2, IKBKB, TUBB, RRM1, ASIC3, HTR5A, PDE5A, PSMA5, ADRA2B, CCKBR, MPO, PDE10A, GNRHR, CCL7, PRKCG, DBH, DRD4, PANX1, CYP2C19, FNTA, HTR1D, HTR1B, GABRR2, PLA2G4A, PTPN1, BAX, STK10, NQO2, EPHB3, RXRG, WEE1, CLCN2, MMP11, AOC3, SLC12A3, HSPB1, SLK, GRIN1, NEIL1, TOP2A, RPL19, PKD2L1, GNAS, GJB3, ITGB2, CXCR2, NR1I3, KCNK18, TLR4, SELP, PRKCZ, CHAT, PIK3CA, VKORC1, SCN4A, TRPV2, PSMB9, PDE4D, CHRM3, TUBA4A, SENP2, DRD3, ABL1, CSF1, GPR55, ODC1, ADRA1B, PIK3CG, TUBA3C, MMP26, DMPK, SLC7A4, GRIN2A, CCNA2, ITGB3, ESRRA, GJA8, PSMA4, CACNB1, ADRB3, P2RX7, KCNH6, PSMB2, JAK3, POLA2, MPL, QPRT, FOXM1, GRM5, CNR2, ACE, MMP7, NTRK1, SLC2A2, TRPC4, BIRC7, PPIF, PTGFR, EGFR, SLC19A3, COMT, RPS6KB1, BLVRA, TNK2, GALE, KCNH5, ADK
